Paper: PMC9812973
Source: Rummagene, which extracts columns of genes from supplementary tables. Genes are given as human symbols even where the study used another organism, and not in the table's order.

Column: 42003_2022_4384_MOESM4_ESM.xlsx-AllCells-gene
Caption: taken from freshly resected adult ovaries. We purified cell populations from a total of **1**  Supplementary Data 1
Genes (1544): C4BPB MRGPRF ABCG1 CILP CDKN3 PDK4 NR5A1 SLIT3 STAB1 KLK10 MYH11 RAMP3 MUC16 FLI1 RASIP1 E2F1 CD34 CYP11A1 PRDX3 H1-1 HAS2 GADD45G KCNN3 ARPC1B HSPB6 CSRP2 PTP4A3 ACP5 AQP1 CCND1 BASP1 KIF4A GIMAP1 GUCY1B1 NOTCH4 MYADM CD84 KANK3 MEDAG ELK1 GJA4 FAM110D CAVIN1 CCDC74A ST6GALNAC1 KIF2C PKDCC CENPE ENPP6 ACSM3 TGM1 ETS1 PDGFRL TSPAN18 EPAS1 SLC16A1 PODN BUB1B EXO1 MKI67 PRKCH TCF15 BCL3 LGALS9 SDC4 CPNE5 NOSTRIN RASSF9 TK1 GSTA3 DTL VCAN LMBR1L LIMS1 TNFAIP2 ABCG2 PTGER3 MAFB DTYMK CMTM8 ACAT2 TRPC6 SBSN APOLD1 PRCP CD69 GPR4 GPRIN3 INSL3 IRS2 ITLN1 EZH2 PCSK6 RDH10 NEK2 DNAJC15 COL6A3 LILRB2 SFRP4 HHEX LMNB1 CDKN1A PLAGL1 KIFC1 CEBPD CENPK CENPW OSR2 SBSPON CSPG4 G0S2 SOX17 CHI3L1 LOX SERPINA5 FAP PIF1 SPC25 CALCRL MCM5 RGS2 IL7R NEURL1B CDC45 FTL SPP1 MCF2L XRCC2 TNXB C5AR1 COL11A1 HMGB3 ESCO2 HOPX CYP19A1 CXCL8 LIMS2 ENC1 RNASE1 ITGA6 RPGR TMSB10 SFRP1 CHGB H4C3 CNN1 KLHL4 PLA2G2A PKMYT1 CRYAB TIPE2 AOX1 GSTA4 KRT18 MCM10 CD300A MYCT1 BIN2 PDE5A LTBP1 CDC20 PSRC1 HSPA1A PRSS35 MMAB PLAC9 LAIR1 AOC3 DLGAP5 APLN CRISPLD2 HSPD1 IGFBP2 EMP3 FCGR1A ARHGAP30 SLC11A1 CCL3 VIM SLC27A3 SEPTIN4 MT1F DCN WNT6 NCAPG MELK RNASE6 FIBIN SOCS1 C2 PLCXD3 TIMP1 NCF1 PIEZO2 MS4A7 ARHGAP18 A2M APOE CCDC71L DNAJB1 HSD3B2 IL10 STAR GMFG TYMP HLX ZFP36L2 CPE PGR TIE1 UTRN GAPT FPR3 TPM3 NES TPM1 TIAM1 EFNB2 ACVRL1 COL1A1 LSP1 NR4A3 TUBA1A IRF1 ARAP2 GPC3 CDK1 OLFML2B C1QC COL5A2 PLP2 CCNB1 CCN1 AQP3 PTTG1 MYC KIF18A PDZK1IP1 DOCK2 ACKR3 AURKA LCN6 ISLR KIF5C CD93 ETS2 TPM2 ARL4A IDH1 CALB2 RANGAP1 FOLR2 KRT7 AAMDC SOD3 PEG10 CAPG PLA2G5 EHD3 EPHB6 MSLN ANGPTL4 ITGA7 HLA-DMA TCEAL6 FAM167B MCM6 BIRC3 LPL TNFRSF4 ERRFI1 PHLDA1 VWA1 CDCA4 SFRP2 CDC6 TCAF1 CST3 RHOB CPXM2 HLA-DRB1 MMP11 NPR3 TNFAIP3 EDNRB EPHX1 GALNT15 TUBA4A MZT1 ARHGAP29 COL6A6 COPZ2 MECOM FST ARC ITIH5 ADAMTS9 PHEX CPM KDR OSGIN1 SPAG5 SRPX UCHL1 HYAL2 CLEC7A SELE SLC18A2 PDE2A PPM1K MT3 RASL12 FAM110C OLFML3 LIG1 SCN1B FANCI SPOCK2 IL1B IER2 GADD45B EGR3 BCL2A1 RIMS1 DUT ADAMTS5 CSGALNACT1 COL4A4 COL12A1 ZNF503 IL24 LONRF2 SLBP SLC38A11 SPC24 CD82 SRGN FCN1 KRT8 SIGLEC11 CLEC14A IGF2BP2 TUBB4A NCAPD2 POR C21orf58 CDC42EP3 H1-4 SQLE DPT PRKG1 CORO2A NHERF2 SPTSSA LMNB2 OMD PRKAR2B MT1E PPP1R1B MET EPGN TMEM97 SYNPO2 CRIM1 DLK1 OR51E1 PCDH12 FJX1 PGF GPRC5A PHLDA2 TNC DBF4 ESM1 LBH MXD3 ANXA1 UPP1 TIPE1 CMYA5 DHFR GTSE1 IGFBP3 CAMK2N1 SASH1 GSTA1 ANPEP SGO1 S100A6 IGSF6 TFPI2 RBP5 PCOLCE CAV2 CLEC2L NKG7 CCNB2 CCDC3 FGL2 POLQ CCN4 FABP5 HPCAL1 CCL4L2 KCNT1 PTPRE BAALC LHFPL6 TYROBP PDPN NIBAN1 FBXO32 CMKLR1 ACTG2 PRR15 PPP1R14A SLCO2A1 CALM1 KCNE4 NOX5 CYTL1 IHH CD1D BUB1 CSRP1 AVPR1A GJC1 TM7SF2 SELENOP RTKN2 DUSP1 RFC2 H2AC11 PALMD FOXO4 HELLS PDGFRB SMAGP TCF19 ADAM23 TCN2 EBF1 FGFBP1 ENG ALDH1A1 SPHK1 THSD7A CKAP2L IFI30 FLRT3 SUSD2 EBF2 DHCR7 MICAL2 LY6H CALD1 EFNA1 F13A1 CEBPB ARHGAP26 SOD2 HAPLN1 SPINT2 SYT1 ITGB2 PCDH17 LAPTM5 HCLS1 VSIR CKS1B PLK2 NPR1 CXCL12 CD74 COL21A1 CSF1R RAPGEF5 VAMP5 TUBA1B CCN3 LIF PIM1 C7 HHIP HAS1 ADAMTS16 IGF1 ECSCR SLC20A1 WFDC1 DEPP1 CTHRC1 ADGRG1 NTRK3 TOP2A CLSPN MMP23B FHL2 TNFSF14 DNAJC9 COL1A2 ISG20 STC1 KIT FDFT1 KIF15 BTNL9 TENT5A CYB5R3 PTCH2 MT1A ORC6 ISG15 MCM3 FSCN1 C6orf132 TSPAN33 LRAT CD55 WFDC2 TYMS BCHE ELK3 IGFBP4 RASD1 NFKBIA SHANK3 HLA-DRA FDXR CLEC4E ANP32E TMEM176B CIT TASL TGM2 MMRN1 SMTN NGFR PRSS23 MT-ATP6 MX1 P3H2 DUSP6 IFIT1 CRYGD SPON1 ALKAL2 LTBP2 CCDC69 CLCF1 CCM2L ALPL CD300LG RGS5 PDLIM1 ANO1 THBD NRK LSAMP CENPM GINS2 PSTPIP1 DSP TM4SF1 FAM78A DNMT1 ACTB KIF14 CES1 ARHGAP11A CKAP5 ESAM TNFSF10 RSAD2 DAPP1 CAVIN3 BCAM CCDC80 ADH1B TSPAN15 RRM2 HMOX1 PRPS2 PKHD1L1 AK1 NUSAP1 CRABP2 SAMSN1 PAX8 QPCT SFN CADM3 CDH2 KRT17 MUSTN1 NFATC2 PRELP ADCY1 SEC14L1 MDK SPARC AQP9 CTRL CHST2 C1QB C2CD2 RAMP1 MXRA5 ADCY4 C2CD4B CEP55 SLC26A2 MAGED2 KCNS3 GPR183 WFIKKN2 NPDC1 IFI27 MBP IL1R2 TMOD1 NRN1 GPR34 CLDN11 MPEG1 GSN H2AC12 S100A12 IL33 CAVIN2 DIPK2B KPNA2 TSC22D1 DIAPH3 AREG STEAP1 CYSTM1 INHBB GIMAP6 ARL4C AIF1 CD68 PAPSS2 WDR76 FLT4 SOX4 BBS2 ADIRF IL6 HMGN2 LGALS3 CD163 SMC1A NDP HLA-E TNNI3 PPP1R12B EPCIP SYT6 CEACAM21 SERPINA1 PAPPA ATAD2 CLDN15 TUBB SYNM C3AR1 ADAMTS18 PECAM1 S100A13 H2AX IFI6 RGCC APLNR CXCL2 LMCD1 RORB PCLAF ZFP36 JUNB PDGFB PCSK7 YWHAH MYOF SHC1 ENTPD1 TCEAL2 RGS16 MYCBPAP TREM1 ALDH7A1 CYBB MCAM H1-5 PHF19 COL6A2 S100A10 ADGRG6 TMIGD3 CENPX MYBL2 ALDH1A3 PLPP1 CYB5A NOTCH3 PTPRC EFNA5 COL5A1 COL3A1 SERPINB4 MCM7 PIM3 PRXL2A TGFBI POPDC2 CCNE2 SLA NCAPG2 NBL1 PTPRB FCGR2B MRAP HLA-B CLDN1 UACA MALL CD83 LXN HS6ST1 CLDN5 KCNK17 HECW2 PROK1 HSPG2 PTN PTRH1 NEIL3 TPX2 GPRC5C KRT19 IGF2 FOSL1 USP1 NFIB CD248 VAMP8 C1QA TNNT1 SOX18 FBLN2 S100A4 NT5E MT-CYB FN1 MT1G DES ITM2A NDC80 NNMT CITED2 EGFL7 COL18A1 ALDH1A2 FAM107B FDX1 BGN C19orf33 SCARF1 CDKN2D LDB2 GABRB2 NOS3 GUCY1A2 SLC7A7 HES1 H2AC20 NUAK1 COLEC11 SMC2 FAM111B CBLN1 MYOCD DSC3 EMB LGALS3BP THBS4 CXCL3 TMPRSS9 ASS1 GIMAP7 PERP AVPI1 NCKAP1L RBP7 MYO10 LRRC25 CCN5 COXFA4L2 CYP1B1 LDLR DOK2 LST1 TCF21 TAGLN INHBA H1-3 ICAM2 FILIP1 TBX2 SERPINB2 NPW TACC3 PEG3 DMKN TSHZ2 SPON2 PTX3 UPK3B SLC16A9 RGS4 BDKRB1 HRH1 MT1M CTSC RNASE2 ITGA4 CXCR4 CFB CCL11 TES POSTN FADS1 HTRA3 IMPA2 SERPINF1 TFPI CD300E FXYD5 FBXO2 PDZRN4 SPARCL1 H2BC9 DHH PKIB BAMBI GADD45A MYL9 FAM43A PRRX1 MGST1 CYYR1 MGLL FCN3 ACSL4 BHLHE40 HSPE1 HBEGF CLEC5A HLA-DPB1 HMGB1 BRCA1 HMGA1 ABCB1 TIMP3 SHCBP1 PDGFA AURKB COLEC12 EHD4 GBP2 H1-2 KNL1 AHNAK2 COL15A1 RP1 RANBP1 IER3 MAD2L1 F2R GPM6B CCL26 TTK AKAP12 ADCK2 S100B FBLN5 ANGPT2 SERPINB3 CD9 CDCA5 ABI3 APOD MSR1 INPP4B EPHA3 NGF FAM180A VCAM1 ADAP2 MMP19 PPIF CYGB H2AC16 KLF4 ZNF331 AMH DPEP1 NR4A2 SOCS3 WNT2B CD44 TM4SF18 APOBEC3A GPX3 F3 IL1RN E2F8 SH3BGRL3 CDH6 ELN KDELR3 KLK11 MYL12A RRAS EBP EFEMP1 VAV3 UBE2T DDIT4 CD52 NCAPH TRABD2A KLF2 SULF1 ADM ACTN1 NEDD9 STARD4 PTCH1 CNTNAP3B SLC12A8 IFIT3 BCL6B RFLNB GFPT2 COTL1 ATF3 HMGCS1 FLT1 SLCO2B1 GUCY1A1 ITGA5 CDT1 LILRB1 PPARG GSG1 REEP6 CXADR FASN HSD17B7 ID3 HLA-DQA1 LYL1 PROCR EGFL6 AP3S2 FDPS PMEPA1 CKS2 SH2B3 GAS2L3 TRAF3IP3 COL5A3 SPRY1 AGL TMEM88 FBXL22 BRCA2 DUSP4 PCNA TLR2 EXOC3L2 SCARB1 CLMP CD99 JPT1 LMNA CFD AOAH JAG1 HMGB2 CYP4B1 SMAD1 ODC1 PAMR1 RNF152 MT-CO2 SPDL1 DHCR24 EREG ANXA3 ID1 MVD PHLDB2 TMEM106C ADGRL4 LMOD1 LCP1 TGFBR2 LYPD1 MARCO MRC1 ERP27 CYP51A1 TDO2 TGFBR3 CAV1 DOCK9 SLPI BEX1 MS4A4A CLDN10 TMEM74B DYSF SIGLEC1 MGP CD47 TNFRSF11B MT2A H2AZ1 KCNJ2 ANKRD33B PDLIM3 TMEM255B ASF1B MFGE8 CCDC34 GOT1 SLC35G1 NCF2 JUN DUSP2 SMIM41 PRG4 FAM162B FMNL1 SYTL2 CSF3R FBXO5 OLFML2A IGFBP5 TNFSF13B ITGA1 PRR11 SEMA6B TIPARP EDN1 MMRN2 PTH1R LGALS1 RGS18 FHOD3 CCDC102B LYN RRAD LMO2 IL32 C11orf96 NR4A1 CDCA8 CA4 TUBB4B CTSK PLK1 GNG11 CDCA3 SCIN SEMA5B UNC5B NRP2 TNFRSF12A HLA-DQB1 SERPINE1 ANXA2 RGS1 PTGS2 PPM1F IL3RA JUP HPR RASGRP3 RAD51AP1 VTN RGS3 ID2 TMEM158 OLFM1 HSPA1B ITGAX IGFBP6 UBXN8 MPC2 H3C8 TNFAIP6 CD86 CCBE1 NELL2 H3C4 PLTP LSS RAMP2 RCSD1 PCSK1N ADAMTS1 TCIM CCNF LINGO1 ERG IGFBP7 SRGAP1 TRIM59 SEPTIN11 CD4 ADAMTS6 GRAMD1B MAFF SLITRK4 MT1X OGN CCDC18 PODXL SLC40A1 PLAT DHRS2 ENPEP NFKBIZ TXNRD1 FCGBP FSTL3 PALLD NLRP3 IDI1 ARID5B LUM TTN SPI1 IKZF1 MS4A6A CD14 RASSF2 UGCG PLP1 FEN1 PDE4B ALAS1 HAVCR2 TUBB2A SERPINE2 KIF11 GRB10 KIF23 DEPTOR NPTX2 CTNNAL1 TXNIP IFIT2 SPSB1 PLEK OIT3 NRARP PLIN2 FOS SGPP2 HEG1 CCL14 SPRR2F HSD17B6 NCAPD3 NUF2 MGAT4A GBP4 KCNMA1 SAT1 VEGFA GJA5 STXBP2 GAS1 CDCA7 NEXN PLEK2 HEY2 HEYL KCNJ8 TUBB3 EVA1C EVI2A RSPO3 INHA STC2 ATAD5 SMC4 FBLN1 RND3 COL8A1 MCM4 MPZL2 BTG2 DUSP5 RETN GRIK1 CD53 LRRC10B METRNL GPNMB THY1 TNFRSF6B NCAM1 CCDC68 PRC1 GEM C1QL1 S1PR1 PIMREG GMNN BATF3 TAGLN2 NUP210 CPA4 FOXM1 SIRPA S100A9 CYP17A1 TRIB1 LHCGR IQGAP2 PCP4 STMN3 MT-CO1 KLHDC8B EDIL3 TMPO SCARA5 KYNU LYZ STMN1 HLA-C SH2D4A SLFN5 PNPLA2 HMMR CCL4 FCGR2A MAP3K8 FCER1G BEX2 AP1S2 NR2F1 RRM1 MEF2C RARRES1 KLF6 FABP3 HMGCR SLC52A3 KIF20A DBNDD2 MYLK ITGA10 BCAS1 ST6GAL2 CHAF1A INSR CA12 INCENP SGO2 ALOX5AP MDM2 SORBS2 MFSD2A PLPP3 DNASE1L3 LILRB4 HSD17B1 HCST KIF20B AHNAK ARG2 PREX2 DOCK8 RASGRP2 SACK1D MGST2 NID2 DAAM2 IER5 ARHGDIB HES6 OSGIN2 FYB1 SNCG CH25H H3C2 FOXS1 HLA-DPA1 MAP1B TP53I11 WNT4 THBS1 SHE IL33R CHST1 DEK FLNC FABP4 AFAP1L1 EMCN TSPAN6 ADCY3 MFNG KLF5 TPD52L1 GGT5 EMX2 IL18 ACADS TUBB6 MT-ND4 COX4I2 TMEM176A TINAGL1 CRHBP FAM241A GRB14 LURAP1L SLC41A1 TROAP ARL6IP1 NOVA2 DLL4 SYP COL7A1 COL14A1 APOA1 GRAP THBS2 CXXC5 BARD1 LRG1 MMP1 BNC1 RACGAP1 SH2D3C SLCO3A1 SEMA3F ACKR1 GIMAP4 S100A8 PLXDC1 SGK1 MMP2 PLAUR C3 TWIST1 SERPINB1 GPIHBP1 KCNK3 NR5A2 TUBA1C MTUS1 HOMER3 MT-ND1 NPNT CD36 SLC25A37 BMP3 ITGA11 HIGD1B SNRK H4C8 LAMP5 CTSS NAMPT SOX7 ARHGEF15 MND1 FCGR3A KCTD12 PLXND1 GREM1 S100A2 FPR1 DIRAS3 LHX9 GRIA2 ZFP36L1 CRIP1 VWF CCNA2 CORO1A SYK LHX6 APBB1IP CD59 INSIG1 C12orf75 C1orf162 GDF7 ARHGAP6 ANK2 STEAP4 S100A11 FKBP1A MFAP4 HJURP KNSTRN GJA1 LYVE1 AS3MT LY86 PBK SERPING1 ZWINT ADAMTS4 ACTA2 CLEC12A DEPDC1 ADGRF5 COL16A1 VSIG4 FAM107A ECEL1 ID4 ACAN EZR PNP UBE2C CITED4 CKAP2 SCD KIF22 RBP1 ICAM1 HSPA2 CD37 EMP1 CDKN1C MYH9 FILIP1L APOC1 HPGD CDCA2 EVI2B LRRC32 COL4A1 UBE2S CKB RPRM VASN ELP1 HP TTYH1 SKA3 SLC38A1 RUNX1 IGFBP1 COL6A1 TESC MGARP ROBO4 CRIP2 SCUBE1 TSPO ECT2 CDH5 CYTIP EFNA4 HTRA1 CREB5 PCDH7 ASPM CCN2 FGF7 GIMAP8 COL4A2 S100A16 MXRA8 IL1R1 SPINK5 SLC2A3 HILPDA VCL MEST S1PR3 SEMA3C NME1 TCEAL1 IFI44L HES4 CENPA ADAM12 TFF3 MTSS1 ARL4D HCK UHRF1 NETO2 DOK5 MCTP1 PTGIR NQO1 LTC4S CLU GCLC MT-CO3 MSMO1 CENPF CDA DAPL1 SERPINA3 PTGIS BIRC5 ABI3BP PGRMC1 IL11 NDFIP1 GIMAP5 CLEC4M SPRY4 CCND2 ECM1 CCL2 LRRC17 GATM DKK3 LAMC3 ANLN SMOC2 TPPP3 MNDA PTGDS ADAM15 HOXD9 F2RL3 CENPU

Column: 42003_2022_4384_MOESM4_ESM.xlsx-ThecaStroma_Subgroup-gene
Caption: taken from freshly resected adult ovaries. We purified cell populations from a total of **1**  Supplementary Data 1
Genes (855): CPNE5 SPSB1 BASP1 MVD MAGED2 CLU VASN DUSP6 CILP SEC14L1 FOS ANP32E PTCH2 NQO1 DHFR CYP1B1 SLC26A2 SERPINE1 PAPSS2 RAD51AP1 PLK1 H2AC16 GBP4 PDK4 COL5A2 FBLN5 PDE5A NRK COL3A1 CD82 COL6A2 PRSS35 CENPK CTSK NOX5 PTGIS GADD45B SYT1 HSD17B1 HSPG2 GADD45A FASN RANGAP1 C2CD2 CITED2 ISLR TMEM176A KDELR3 STARD4 FBXL22 HSD3B2 CDH2 CKB MGP MCAM ASPM CDCA2 IFI44L CENPX ACADS HPGD CHST2 CRIM1 LSP1 CENPA ISG15 LSAMP ITGA1 PPARG OSGIN2 IGFBP3 S100A16 RHOB COL1A2 COL4A2 ETS2 PRELP DLK1 CLMP FN1 C21orf58 FGL2 SMOC2 ANPEP IL7R FOXO4 KNSTRN SERPING1 SHCBP1 PALMD FABP3 NID2 TMSB10 ST6GALNAC1 ALDH7A1 H4C8 ITM2A NPDC1 SLC41A1 KIF14 MYL9 TACC3 MCM5 BTNL9 ANGPTL4 WFIKKN2 MAP1B UBE2S LAMC3 H4C3 SPDL1 HEYL PPP1R12B ANXA2 PTGDS MMP23B ARHGAP11A AURKA DHCR7 SLC18A2 PDZRN4 SOX4 NNMT MT1X COL5A1 PTCH1 ESCO2 CYGB PTH1R TES CD248 PERP ODC1 THBS2 EXOC3L2 KIF4A PRPS2 MCM7 POR LHCGR AOC3 GMNN FEN1 PLTP IGF1 PKDCC CCN2 PLXND1 MPC2 DKK3 CCM2L MT-CO3 C3 HJURP ZWINT IQGAP2 CYP51A1 H2AC12 PDGFRB INSL3 COL15A1 SLC2A3 BRCA1 MT-CO1 TPM2 SCARB1 ARHGAP6 HOMER3 ANXA1 CD99 SFRP1 NGF GRB14 CCDC80 PROK1 MXRA8 COL6A3 HHIP GAS1 CRISPLD2 GAS2L3 KLF2 PCLO CENPU ACTA2 FILIP1L ABCG1 CKS1B S100A4 CAMK2N1 LHFPL6 GUCY1A2 ALAS1 GOT1 H2AC20 ADIRF CCNE2 HMGCS1 SFRP4 DAAM2 H3C4 TCIM CFD MT-ATP6 CST3 LGALS3 COL11A1 CDT1 CLSPN CKAP5 PRKAR2B SCG2 JPT1 PHEX PTN F3 INHA ZFP36L1 SACK1D KIF11 MMP11 SOD3 EFEMP1 ACTN1 ACSM3 KLHL4 TK1 COL4A1 RASD1 CTSS AK1 ADAM12 GPM6B STC1 TMEM97 NR4A1 SCARA5 MYL12A TENT5A FAM111B PCLAF WFDC1 DLGAP5 XRCC2 RFLNB CAVIN3 THBS4 IFIT1 TUBA1A IL32 MDM2 LDLR IFIT3 LTBP2 RPRM LGALS3BP CCNB1 KIF2C OLFML3 SLBP LMNB1 COL1A1 COL18A1 KLF6 ZMAT3 MYCBPAP TPM3 HMMR SERPINF1 NUSAP1 CD9 SERPINE2 ANK2 MKI67 MFGE8 BUB1 FTL NEIL3 FABP5 NR5A1 HTRA3 ADH1B LIMS1 UBXN8 JUN IGFBP2 MT3 CCL26 PRC1 CCN4 POLQ EPHX1 MMP2 SPAG5 KIF20B ELK1 DUSP1 IGFBP4 TTK ECM1 LAMP5 TPM1 GADD45G PLK2 SPRR2F COPZ2 TGFBI CDCA4 APOE S1PR3 HELLS BUB1B TMEM158 TUBB4B CDK1 DNAJC9 CALD1 ID2 NRP2 CKS2 ATAD5 AURKB HLA-B RRM2 HTRA1 SYP UACA PGR CENPM KNL1 IER2 NDFIP1 KPNA2 TOP2A COL21A1 FSTL3 KCTD12 ADAMTS1 STC2 LMOD1 MT-CYB GTSE1 HES1 IL1R1 SLC7A7 MRGPRF H1-5 CCN1 STAR SPARCL1 FBXO5 FOXM1 ERRFI1 LMCD1 SLFN5 USP1 RANBP1 CCNB2 TMEM176B PCNA IRS2 HMGN2 S100A11 S100A10 KIF22 WDR76 NCAPD3 PLEK2 CCND2 PLCXD3 TUBB A2M ID4 ADAMTS5 RACGAP1 FKBP1A KIT SPON1 SYT6 AS3MT RBP1 P3H2 CYP17A1 KCNT1 CIT KCNK3 TSPO CDKN1C CKAP2L TCEAL2 KRT17 EBP JAG1 ITIH5 LIG1 TSC22D1 LPL SIGLEC11 REEP6 ACAT2 VCL CRIP2 H1-2 PLPP1 CDCA8 H3C2 YWHAH SQLE LHX9 C6orf132 SERPINA3 NR4A2 SLC40A1 VCAM1 MXD3 NME1 THBD TCF21 CLDN11 OGN PCOLCE RGS16 MCM6 SPC24 INHBA CKAP2 ALDH1A1 DHCR24 CYP11A1 HSPB6 NCAPG ADAMTS18 ADM TMPO CTRL GINS2 GSTA3 PKMYT1 HRH1 ADAM23 PDLIM3 S100A6 CEP55 H2AZ1 ASS1 CHAF1A SH3BGRL3 ST6GAL2 TXNRD1 ARL4D KCNMA1 IFI27 CCN5 LYN NUF2 MCM4 MDK IGFBP6 PRDX3 H1-3 COLEC12 ZFP36L2 PSTPIP1 HLA-E PEG3 MAFB FGF7 CALCRL CCNF PLAT RRM1 CLDN1 INCENP RND3 AKAP12 FHL2 CALM1 CENPF SEMA3C PHLDA1 HMGB1 TNFSF10 LRRC17 COL6A1 TUBB6 RAMP1 SLC16A9 PDGFRL FDPS DBF4 MYLK MYOCD PSRC1 GPX3 TYMS HSPA1A EPCIP IER3 PCSK6 DNMT1 TM7SF2 COTL1 PEG10 ECT2 LTBP1 PMEPA1 PRCP ADAMTS16 STMN1 VCAN SELENOP OLFML2B JUNB NCAPG2 CYB5R3 H3C8 PBK MT2A ORC6 TMPRSS9 CCDC69 CALB2 RFC2 PIM1 MZT1 RIMS1 ZFP36 ENPP6 C7 DIRAS3 SMC1A CD55 CSRP1 LBH ETS1 PLPP3 PODN APOD TPD52L1 CAV1 CCDC68 CCNA2 CAV2 LUM CENPE OSR2 DUSP2 BGN ZNF503 IFI6 PLAGL1 S100A13 THBS1 NEXN TNXB DTL DEK CCDC3 PCDH7 EZR PPIF STMN3 FHOD3 CLEC4M TCAF1 COL12A1 APOC1 C4BPB FOXS1 MFAP4 IRF1 UBE2T PLP1 MND1 FADS1 SMIM41 TSPAN6 TSPAN33 CTNNAL1 LMNA EDNRB NCAPD2 MYH9 MCM3 SPTSSA ELP1 FANCI PLA2G2A HSPE1 TAGLN PHF19 ASPN NCAPH ERP27 E2F8 KRT18 CDC45 ARL6IP1 DHRS2 SGK1 SRPX WNT2B VIM ANKRD33B CCDC74A ASF1B EHD4 POSTN NPW VSIR MBP GGT5 SGO2 PGRMC1 NBL1 GJA1 MT-ND4 ID1 NES NFKBIA MELK CCBE1 GDF15 RTKN2 TGFBR3 BBS2 BARD1 MGARP NOTCH3 CDCA7 IDI1 ITGA11 TUBB4A TIAM1 CDC42EP3 VAMP5 GSTA1 TIMP1 TFPI COL7A1 SAT1 BMP3 MT-ND1 OMD IGFBP7 MCM10 MT1E MSMO1 UHRF1 IDH1 GRAMD1B PDPN IMPA2 COL16A1 MAD2L1 SPC25 CLEC2L PI16 OLFM1 KIF20A APOA1 SMTN SBSPON PALLD STEAP4 G0S2 TCF19 KIF23 AAMDC CDC6 CYP19A1 TROAP HSD17B6 AP3S2 PIMREG GBP2 SKA3 SLC25A37 CCDC102B PTRH1 FSCN1 CEBPB DEPP1 SOCS3 BTG2 ADCY3 SCD MGST1 TMEM106C NDC80 SLC35G1 TSHZ2 HSD17B7 SMC2 SLCO3A1 DEPDC1 ZNF331 GSN ATAD2 MT-CO2 CEBPD TRPC6 NCAM1 ACSL4 PPP1R14A FST ADAMTS6 CYB5A SYNPO2 CDKN2D TRIM59 ANLN MMAB ACTG2 SPARC TUBA1B PIEZO2 SOCS1 C11orf96 CDC20 HMGCR MTUS1 HIGD1B MEST CPM SEPTIN11 STEAP1 ECEL1 ALKAL2 FDXR HMGB2 FDFT1 PRR11 NEK2 H2AX CENPW MX1 CPE TUBA1C CSGALNACT1 GSTA4 NR2F1 RGS2 ID3 H2AC11 KRT19 PNPLA2 CD47 TPX2 CTSC KLF4 SPON2 VEGFA CCDC18 CNN1 FIBIN CYTL1 DIAPH3 COLEC11 DMKN PRSS23 ALPL BRCA2 CXCL12 DCN EFNA4 ACTB MYBL2 LGALS9 TBX2 FBLN1 TESC NPR1 KIFC1 PIF1 HSPD1 HMOX1 CDCA5 KIF15 SPRY1 MEF2C MYC TNFAIP3 ENC1 UBE2C LGALS1 H1-1 EMP3 NETO2 TXNIP CCDC34 E2F1 OLFML2A EXO1 F2R ITGA6 EDIL3 AGL EZH2 GATM FBXO32 KLHDC8B CSRP2 FDX1 HMCN1 ARID5B SH2D4A UCHL1 HLA-C KIF18A CMYA5 P2RY14 TM4SF1 SMC4 CRYAB LTC4S RNASE1 PLP2 CDKN3 CES1 TRABD2A SGO1 DUT NEGR1 H1-4 INSR GNG11 KCNE4 SCUBE1 AHNAK NHERF2 THY1 MYADM TCEAL1 BIRC5 ENG IGFBP5 DTYMK NOSTRIN MYH11 LIMS2 TAGLN2 PCSK7 PTTG1 CD59 CAVIN1 CDCA3 HMGB3 RASSF2 GPC3 DES PPM1K COL14A1 LMNB2 DDIT4
